Source: Rummagene, which extracts columns of genes from supplementary tables. Genes are given as human symbols even where the study used another organism, and not in the table's order.

Genes (8): DIO1 TRH GAPDH ACTB TRHR PPIC DIO2 DIO3
Column: 41598_2025_Article_85693.nxml-Table_1-Gene

Paper: PMC11707026
